Gene lists read by software from the paper's tables and supplementary files (Rummagene). Names were converted to human gene symbols, whatever the organism studied; row order is not kept.

Genes (1439): AMFR TMEM200C SLC6A17 ARHGAP20 TPD52 NWD1 UGT3A1 KCNG2 ASPN FMO5 H1-0 LAD1 PTGS2 ADRA2C PDGFB CYP2B6 NEURL1 CCSER1 GCNT4 TENT5C EGR3 OVOL1 BNIPL STOX1 TENM2 SERINC5 CAMK1G EIF1AY RNF43 CORIN IDNK FABP4 PTCH1 NLRP2 SPRR3 MYLK3 SELP CPNE5 RANBP2 SHE WNT9B KRT4 KRT14 GSTA2 DCHS1 NTF3 PXDNL SIGLEC11 PRLR FGF7 NUAK2 AFP TRPV5 MYOCD TCIM RGS6 ROBO2 CHRNA4 FLT1 CTSV ATP2C2 TMEM25 SUSD4 TTR CD248 PRPS2 PID1 CSF3 ADH4 LRCOL1 DUSP2 COL24A1 SLC29A2 RSPO3 VIPR1 DNM3 TBC1D13 ACSL4 APBB2 SOX17 PLCE1 THSD7A CYP4F2 CNGA1 CLC LGI2 RIPOR3 GAD1 GGH NOVA2 NALCN HSPB7 IGFALS PDE7B EPB41L4B DUSP15 CASQ2 GRIK2 ARC CBLN2 PROX1 INMT SLC38A3 FGF18 ASPNAT CLNK ZNF878 TNXB CHP2 AGXT FSTL4 DIPK1B C14orf132 MMRN2 MAGI2 MFAP2 MRO FBN3 RGS7BP SELE BAALC TAL2 TFF1 PRELP LRRC70 MEOX1 PRXL2A CYP17A1 PKLR PTPN13 SHROOM4 PDE10A SYNE3 FRG2C PAPPA2 PTGIR TESMIN FLT4 DEPDC1B SNCAIP ABCC9 FXYD6 USP2 SACK1F SPSB4 DEGS2 PCDH1 SLC16A2 ATP4B ZNF883 CLUL1 FAM234B UTRN SORD TMIGD1 PRKG1 COL14A1 ACOT4 SLC8A1 ATP12A P2RY14 LGSN ZNF460 TTPA FAM24B PYY NES MAP4K3 AARD GJA3 SLC25A25 INKA2 APCDD1L SHC3 LPCAT2 VSIG8 PFN3 SPAAR C3orf70 NEXMIF IL33 CACNA1E PCDH9 ACSBG2 KLRG2 KCNJ12 CGA WWC2 PTGER1 COL25A1 CYS1 RBP2 CALHM5 UBE2QL1 TRPM3 FAIM2 TMEM150C CNN1 PPM1K RTL4 CHRDL1 ATF3 NHLRC4 CACNG4 EPM2A TNS4 OR2T10 PTGS1 TIMP4 AQP5 SPTSSB PRSS35 GFOD1 CYP39A1 ZFY SLC2A12 NTRK1 CCM2L SNX25 PPM1L DLX3 TENT5B POU3F4 CFAP45 FAT2 ART4 ITLN1 NTS SLC7A1 KCNMB2 EFCC1 TAMALIN GPR4 IGSF9 C14orf180 SGK2 OLFML3 ZNF488 EGR2 VWA5B1 SCD5 ZYG11A TDRD5 SYTL5 TMEM164 TINCR C5AR2 ZNF385D SHBG LDHC THSD1 VIL1 STUM SYT9 PYGM LMX1B ARHGAP28 REM1 PGPEP1L PAQR8 ASPHD2 DEPTOR GLOD5 SLC14A2 INPP4B KHDRBS2 GATA5 SLC13A2 TMEM174 SRGAP2C OLIG1 MYCT1 C4orf54 CCL23 FMO4 SRARP SEC14L5 OVOL2 GPM6A ARHGAP6 PKNOX2 CCL19 TSPAN5 TMEM132C CES3 EMX1 CCDC160 RAMP2 ADRB1 SPHK2 SNX18 ST3GAL4 KCTD8 MOGAT2 UNCX RORB SLC45A4 MYOZ2 IYD PLXNA2 HMCN2 ZNF582 MATN2 PRKAR2B OXGR1 APOL4 IGSF11 PADI2 TGFB2 RASGRF2 SLC28A2 CA8 KRTAP5-8 VEPH1 BPI ABCG2 P2RY2 PKP1 SHPRH PSCA POLN ASB5 GDF3 ZNF157 WNT8B SLC5A11 RNF223 SMIM24 NECTIN4 APOD PLXNA4 PIK3C2A RGS5 TMEM52B AOC1 PCOLCE2 FMN2 RAPGEF4 MTNR1A ADAMTS16 GFRA3 CHAC1 ZNF433 LTK ZSCAN1 GPR17 TAL1 NUDT10 GREM2 MEI4 EPO ARHGAP23 CACNA2D2 ASPG ZNF778 AK4 GDF7 SIDT1 KCNN2 THSD7B RIOX2 PDE4B ANO3 RGCC RRH NIPAL1 HACD3 IDH2 PNPLA3 CASR LIPH EBF2 EDARADD PNLDC1 CYP4X1 MGAT4A NANOS1 ZNF331 ZNF726 PGM5 HECW1 LY6K CR1 PCP4L1 CPEB3 MRGPRF SLC16A12 ZNF677 SMOC1 CLDN20 ENTPD3 TSHZ3 CD34 SLC16A7 EMP2 ADH1C ZNF418 PDE3A SUSD5 CCDC186 TRPV4 ZNF552 SLC12A1 CCDC121 GPT FAM110D ACER2 ECSCR PGR PTX3 SPMIP6 BRINP3 DCPS ALX1 LHX1 TRPC4 STRIT1 CKMT2 ST8SIA5 SLC43A1 KCNA5 VDR KIAA1549L LYPD6 CFHR1 NOS3 RNF212B SLC25A47 GNG8 CRB2 ADRA2B DBH FAM184B GIMAP1 LOC102724652 FAM180A KDM5D CR2 ADAMTSL1 MELTF ZNF366 SH3GL3 DNMT3L NTNG1 FUT1 BSND MYOM1 RNF24 MAGEH1 DNAJC16 ZNF804A BCL6B IRF2BPL TACC1 DIO2 LAMA2 LDLR SLC9A2 DDX25 FMO3 GRAMD1B ACACB S100A5 CCNI2 CDH16 KIF5C MCCD1 KBTBD12 CPXM2 PCDH18 DMGDH HOXB9 ENTREP1 ZNF503 DOK6 TEF WNT7B FAHD2B TLN2 RXRA LIPE RANBP3L TBC1D30 KIF5A DLC1 TPPP3 ZBTB21 RASIP1 SMAD6 HIP1 GIPC3 VGLL3 CDKL1 TRPM6 EDN2 MSI1 CLEC14A LPA DNAJC11 DENND2A KCNK13 MGAT5 IL17B ARMH4 FAM181B TBC1D14 NTSR1 PALMD NRGN ESRRB HTR1B CCDC178 PARD6G ADGRF1 CACHD1 ARFGEF3 CCL21 ADCY4 JAM2 PLCXD3 MYOM2 GPRC5B KAT2B MRAP2 GIMAP7 ARHGEF15 C1QTNF2 SULT1B1 NEGR1 CTH JPH4 ZDHHC14 ENPP7 TMEM106A ITIH5 ITGA10 DDN PRKN TNNI1 TNS2 HSPB9 NCKAP5 CCBE1 LTBP4 C3orf52 ADGRL3 ABCA4 MYO10 PER3 PIP5K1B HMX2 DLG2 ACAD11 ST3GAL1 CD82 SYK CLEC1A FAM89A MN1 COL19A1 GPR146 LIPM SGPP1 TMPRSS13 RNF212 ZNF521 C2orf72 ARID3A CYP3A7 USP9Y HS6ST3 GYPA TMEM86A SOX5 DNASE1 PPP1R36 MCOLN3 AGBL4 SNED1 INSC SGCA ANXA9 CA10 CD83 EXPH5 DDX3Y SUSD3 KCNH6 CST9 SLC6A19 SLC7A7 FLG SLC4A11 CCDC8 VSTM4 ERICH4 LEFTY2 STARD8 NAGS ROBO4 SERPINA4 PTPN4 CPXM1 CBARP MCC WSCD2 GIMAP8 GUCA1C MRLN OPCML INSYN2B PCDH12 DDR2 CDC14A RHBG FGD3 MEDAG GPR20 KCNQ1 ESPN CWH43 TMEM255B IL11 NXPH2 FNDC5 HPSE2 MYMX DUSP26 SLC4A1 DEFB1 CLEC18B NRK MTUS1 MAGI3 ERBB4 SORCS2 TRIP11 APOH SRGAP2B MYOZ1 SEMA4A CCL14 TEK FAM241A ZBTB16 LURAP1 NR1I3 OIT3 GPR155 CLCNKA CLDN11 EXOC3L1 HACE1 MPP7 CPEB4 GJA5 MTTP ITM2A SMOC2 SLC9A4 FBLN1 MIB1 TBL1Y PSG5 EGFL6 CIPC PACRG NDNF CA2 GAS2 KCNJ3 CDH9 HEY1 RNF152 CPNE6 PLPP4 FOXD2 USP53 GSTT2B RTL5 ACKR5 RGN ZNF676 SLC23A1 SCUBE1 RXFP4 CCDC88C ZNF540 PIGH WNK3 ZFP92 CYP1A1 DACT1 ODAM BCAS1 GPAT3 ADGRF3 NUPR2 NT5C1A TBC1D24 TCF24 RIMBP2 FAM184A CCDC181 ZNF649 SLC12A2 MPC1 TRAPPC10 TRIM50 PITPNM3 SP4 C1QTNF7 AGRP GGACT DACT3 ABO TSPAN2 L2HGDH ANO2 BDKRB1 SIAH3 MYO3B PALS1 SLC4A8 ISM2 GMNC KLHL33 MAPK4 C1orf226 ARL4D GLTPD2 CYP51A1 FXYD3 ADGRL4 CAB39L AP1M2 MAB21L4 LBP B4GALNT2 PLPPR1 APELA TGM1 MAP6 PAMR1 GRM1 PC OTOGL TRAM1L1 FGL2 SLC22A13 CRISP2 TOX FLRT1 TMSB4Y GDNF CPT1C HECW2 KLHL3 BLNK NR4A3 KLHDC8A GASK1B KANK4 SARDH VSIG2 ABCA9 PPP1R12B MRC1 ZDHHC2 NTRK2 ADTRP NEURL1B THBD UNC5C LRRC4 GPIHBP1 EPHB3 COL13A1 JHY SCARA5 HGF HMCN1 CALML3 TSPYL5 SACK1B DPYS CNDP1 CRIPTO INSYN1 KIF26A HSPA12B OGN ZNF518B ACSL6 GAS1 RAB3A NOS1 SLC6A4 ADAMTS4 DPT ADAM22 LIX1 C1orf115 ZNF44 CRABP1 ADIPOQ PRDM16 SCUBE3 SERTAD1 GJB1 LAMB4 TRMT10A RAB11FIP4 ADGRA1 PALM2AKAP2 SSTR1 KCNK10 TCF4 TESK2 SLC34A3 CLMP FAM171A1 SMIM5 SLC22A23 NOTUM TNNC1 RDH12 LSMEM2 CLDN5 MAP3K15 FOSB DPP6 PROZ EAF2 KRT6A LDLRAD4 SQLE ADAMTS17 SEMA6D NAALAD2 GRAP GLIPR1L2 SLC30A2 SHCBP1 ARAP3 CNKSR1 ATP8B1 FOXC2 ZNF804B CNNM2 ARHGEF17 RNF186 ZNF483 PRR35 KDF1 WNK1 PRSS22 SPAG5 USHBP1 FLRT2 TTC38 SPRR2A ZNF233 TRARG1 ALDH3B2 DIPK2B ARHGEF26 IPCEF1 NHSL2 BTC TPPP2 TYRO3 HOXD8 SIM1 KIAA0040 CDC42EP2 PRODH2 SLC22A1 GDPD2 UGT2A1 ACOT6 MNS1 CAPN8 SCN7A APOM KLK7 GAL3ST3 CALCA EML6 SLC5A4 KNL1 PRKAA2 LYPD6B FAT4 PNPLA1 SIX4 MEOX2 MOCS1 USP13 NPY5R ETNK2 ADGRA2 SLC15A2 GCGR SMIM10L2B LGR5 GRIN2A TBC1D1 SEMG2 SSBP3 CAND2 SP5 NAALADL2 GREM1 ITGA1 CYP3A4 ZNF423 TM4SF5 DLL1 CALCR CHRM3 PAQR7 TFAP2A KL EGR1 FAM131B RFTN2 SYT1 IGFBP1 VWA2 SPARCL1 NTRK3 IBA57 JUNB CCL8 ACOT12 HFM1 SCN9A DHDH IL33R MANEA SLC9A3 CASTOR1 TBXA2R PLCH2 FAM13C PRX RDH8 SPMIP5 BCL2L10 UGT2B7 BTG2 ITPR2 SYT6 MFSD6L COL26A1 C3orf85 RASSF9 PLPP1 KCNIP1 CAPN14 LMO1 RXFP1 SOX18 FOXA3 ATP6V1G2 STX19 CFTR AQP4 ADRA1D RET LHFPL6 CPT1A HCAR2 LEF1 ADGRF5 SLC5A2 FAM162B PGAP1 SLC30A8 PCDH17 LRRC52 DOC2B SYP MAFF NKD1 CNTFR KLHL15 RNF224 ACOX2 CYP4B1 PINK1 ACOT11 TNS3 SOX30 MPP2 ASB15 ALAD CDKN2AIP PHACTR1 SLC45A1 PM20D1 NCCRP1 AASS CAMK2A JAM3 SLC16A11 THBS1 HCAR1 EDNRA RASSF8 EFS PRRG2 C9 AMN1 ATP1B2 SLC25A42 SLIT3 EPHX4 KSR2 CFAP95 BRPF3 PCDH7 WEE1 B3GALT2 ABHD17C CH25H THRB ERVMER34-1 LMTK1 CYP26B1 SYNPO EMID1 TBX3 CYP2E1 GAS6 SVOPL SOWAHC PBX1 ADGRV1 ADRA2A SFTPB EDDM3A NRIP2 TMEM52 MMRN1 LHX6 FRMD1 PLA2G12B CNTN1 MFAP3L CFAP73 RASL10B NRARP HS3ST3B1 PDE1C DAAM2 ZCWPW2 ECEL1 KIRREL2 PROM2 FRMD7 HSPB3 OAT REEP6 N4BP3 KRT13 SCN3A FRMD3 LYRM7 SLC43A2 HBEGF TNNT2 DOCK9 SLC5A12 SCN2B NOS2 NUGGC PDZRN4 PI16 MYCN INSRR PPP2R2B TNMD OSBPL6 NR0B2 SLC16A10 ITGA9 TMEM238L SYNDIG1 BMP5 SCTR SELENOP SACK1D LYVE1 HS3ST6 GALNT15 GABRB2 PTGFR SELENOM RHOJ GALNT18 EFCAB14 ABCD2 UTY B4GALNT3 SOX13 DNMBP NRG4 NAP1L2 APLN GPRASP1 TRPC6 HSPA12A ACKR2 TMEM35A SYT7 LZTS3 PDLIM2 ANGPTL1 AGXT2 LIMS2 AKAP19 NUDT4 FHL5 CPED1 GRIK5 SOWAHB MUC6 UNC5B VAT1L KIAA1191 RGS16 PHF21B LRRC55 GC CD300LG PRMT9 TP53I11 TACR1 MTURN ITPKB MAP3K21 CYP4F3 CDA FUT2 MYMK ZNF710 TKFC IL17RE CYP8B1 FER1L6 SYN2 UGT1A9 APLNR NOCT NYAP1 SLC52A3 PNMT PHGDH TMEM72 CACNA1H TLE6 OMD ARL15 SVEP1 ZNF704 SLC25A15 SREBF2 ARSF TFAP2C PEBP4 PON3 DHH APOC3 ARID5B EPX SAMD11 FAM43B CITED1 SOX7 PDE4C MOB1B C1orf116 HAO1 ADH6 NUAK1 MUC13 PLA2G4F NOS1AP GPRC6A RAET1E MCF2 ACTRT3 NR4A2 KLK1 NAV2 WNT11 CAPS CDC20B TOM1L2 MGAT3 GRIP2 RPS6KA6 GPR3 ALPL HSPB6 JCAD HIF3A NBEAL1 FGD5 ADGRD1 ATP1B1 LMO3 MARVELD2 FBLN2 AMPH TRPV6 TTC36 KCNC4 SERPINC1 GJA4 ZFYVE9 ENOX1 CYP4A22 PLA2R1 IQSEC3 HAS2 GSTM5 WNT6 OVCH2 RNF144A POPDC1 HEG1 RBBP8NL POU2F3 RALBP1 C2CD4B HSD11B1 LY6L CREM GIMAP6 GPBAR1 WNT10A XK IGF1 C8orf88 ANKRD35 FAM169A GRIA3 NR2F1 IQCN TOB2 LONRF2 HRC USP46 TMTC1 CCL11 KLHL32 SLC36A2 NEU4 COL28A1 FOXO1 CHD5 ADGRB3 CCN4 BAHCC1 COL4A5 GABRP COL4A6 FOXF1 MPDZ MBOAT1 ZNF835 TFF3 DLGAP2 BCOR HELT SGSM1 CAVIN2 SH3TC1 SNAI1 ATP1A2 SYDE2 WASF3 LARGE2 TUBAL3 FOXN1 DLL4 SFTPD CTIF GABRB3 PNOC CD302 PLEKHG4B KCNN3 LINGO2 ANKRD46 BOC PRKCE AMER1 SFXN2 LRIT3 SFTPA2 CLDN14 GALNT17 TPST2 KANK3 PPP1R14A FBXL22 ADAMTSL3 IRAG1 AVPR1A SPTB COL9A3 DGKI PINLYP PRIMA1 FGFR2 NOTCH4 IVNS1ABP COLEC11 MYOC OPHN1 DNAH10 HOXB5 ASPDH ZNF728 KCNE1 CPN2 PDE1A PLPP3 SIK1 ZNF154 SLC26A9 HS6ST1 CASZ1 GFRA2 CALCRL TMEM88 TOMM20L SLC6A18 LRRN3 FAM222A SLC7A9 LEPR LGR6 GNG7 TP53AIP1 PLCB1 KCTD15 PLEKHD1 MAGI1 SOWAHA STRA6 EGFLAM DES HOXD11 RPRM ZHX1 ANKRD65 NKAPL FOLR3 TANC1 SHISA6 EPN3 MS4A10 LDB3 RAET1G TMSB15A RFLNB F2R KMO SH2D3C SLC25A34 WDFY2 LRRC10B ASB9 GIMAP5 ADCY1 CKM MT1HL1 PIK3C2G PTPN21 NFASC DLGAP3 ZNF98 LIN52 HS3ST3A1 SSTR2 CCDC152 LDLRAD2 NYNRIN GASK1A NTN1 NR5A2 NHERF2 PRODH SPRR1A CRIM1 TMPRSS3 CYP27B1 FOXI2 GK ARHGEF3 SORL1 RASSF10 RGMA LMOD1 SORCS3 DTX1 CACNA1C FYB2 VGLL1 BMPR1B EYA4 SALL3 ADAMTS8 KCNAB1 LRRN2 CAMK4 MYZAP PLIN1 LSAMP PFKFB1 AVPR2 SHOC1 INPP5J MYBPH SLC60A1 RUNX1T1 TMEM266 F13A1 CLEC18C ST8SIA6 USP44 TMEM178A LGI4 CACNB4
Column: 12957_2022_2836_MOESM1_ESM.xlsx-down-regulated-Table_S1_Down-regulated_and_up-regulated_differentially_expressed_genes_in_three_cohorts
Caption: Additional file 1: Table S1. Down-regulated and up-regulated differentially expressed genes in three cohorts

Genes (30): ENPEP CDH11 MYL9 KCTD6 EEIG1 MT2A ZNF662 COL15A1 TNS2 EDN1 HOXB3 MAP1LC3A NFAT5 SATB1 MACF1 LHFPL6 SPRY4 ST14 CELF6 ACTA2 MSANTD2 BGN COL12A1 GALNT15 TP53I3 WFDC2 PLPP4 SASH1 DDX17 COL16A1
Column: 12957_2022_2836_MOESM1_ESM.xlsx-down-regulated-Unnamed_1
Caption: Additional file 1: Table S1. Down-regulated and up-regulated differentially expressed genes in three cohorts

Genes (117): COX20 BAG1 TMEM245 ACADL H2BC21 HDHD3 CYP1B1 EDNRB PROM1 C11orf52 ID1 PRR15L MED21 ZFP3 CNN3 CTSH ECHDC2 ISCA1 KRT7 OXCT1 SPIN1 AQP1 GOLM1 RBP4 ADAMTS1 TM4SF1 ACSL1 ECHS1 RDH10 BBOX1 ID4 ABCA8 SLC44A4 PHYHD1 GADD45A ZBTB21 ZNRF3 RGCC PPP1R1A FOLR1 PTGR1 DNAJA1 ECI2 GNAI1 SELENOP PLLP ANPEP ENPP2 TPM4 ADI1 CD59 EFNB2 MT1E ZFP36 CDC37L1 VPS37B KLHL13 HIGD1A SLC16A9 ARRDC4 COX7A1 NIPSNAP3A ZSCAN18 SOSTDC1 LMBRD1 LRRC19 RHOB TMC4 FOXC1 HIBCH AKAP12 PXMP2 CPE CIPC RBP1 TMEM158 CLDN7 AUH DNAJC19 PHYH GABARAPL1 CPVL MPC1 CISH SYNJ2BP SHROOM3 ANXA3 PRKD1 HES1 ISOC1 PLPP3 HSPA1A FUT6 CLN5 SHISA2 KCNJ15 PAPPA TMEM59 SALL1 SLC22A2 ASPA SERINC1 RNF183 KCNK5 SOWAHA IRF2BPL RHOA CRYL1 ACAT1 ESRP2 NAT8 TST AKR7A3 HYAL1 PCCA FAM107B CCNG2
Column: 12957_2022_2836_MOESM1_ESM.xlsx-down-regulated-Unnamed_2
Caption: Additional file 1: Table S1. Down-regulated and up-regulated differentially expressed genes in three cohorts

Genes (48): PDGFRB EGFL7 EBF1 AFAP1L2 TACSTD2 PLEKHG1 SEC14L1 LUM PPP1R16B NEBL HPCAL4 SYNE1 ADAMTS5 ADD3 RAPH1 SIM2 SCN2A SLC4A9 EMILIN1 NPHS1 AOC3 MYO5C CPAMD8 PEG3 HOXD1 CRYBG3 TNS1 MYLK FAM167B SHANK3 TMPRSS4 PEAR1 HOXD3 CDH3 SYNPO2 FAM167A PDZD2 MYH11 CBX7 IL1R2 CD93 FBXL3 CDH13 PELI2 HSPG2 TMEM204 CHODL NR4A1
Column: 12957_2022_2836_MOESM1_ESM.xlsx-down-regulated-Unnamed_3
Caption: Additional file 1: Table S1. Down-regulated and up-regulated differentially expressed genes in three cohorts

Genes (121): LPL PRSS23 FBP1 HS6ST2 ANK2 FTCD F11 ACADM CDH1 SELENBP1 ACADSB CYB5A TOX3 IRS1 ACO1 MYH10 FECH PSAT1 CXCL12 SLC7A13 G6PC1 ALB PFKFB3 CHGB UPP2 FRAS1 GLTP LRRC32 TMEM125 SLC23A3 FZD7 AGMAT IL13RA2 DCXR CYP4A11 SLC7A8 PNP AKIRIN1 AUTS2 PCYOX1 DAO TYRP1 KCTD1 AFM DBT TMEM38B DUSP6 DDC RBP7 ADAMTSL2 ANGPTL3 SH3BGRL2 EPHX2 SNRPN PALM TREH IGF2 MT1H MIOX HMGCS2 ECHDC3 ABAT BKGD PANK1 CD9 GSTA1 ACSF2 PEPD GATM NRN1 GRB14 KHK FRZB MSRA IER3 UPB1 AOX1 SNURF EPCAM FOLH1 FCN3 LAMC3 NPR3 CTXN3 GADD45B ERRFI1 HADH SLC22A7 ERG PRMT6 CADPS2 MGAM ELF5 ARNT2 ITPR1 UAP1 GATA2 IDI1 SLC22A8 A1CF TCEAL7 GIPC2 DSP TCEAL2 DIO1 PCK2 GLYATL1 PLS3 RALGPS1 FOS C16orf89 HMGCR SLC25A4 NEDD9 DUSP1 GPX3 IQGAP2 SGMS1 NAP1L5 LMO2 ARHGAP18
Column: 12957_2022_2836_MOESM1_ESM.xlsx-down-regulated-Unnamed_4
Caption: Additional file 1: Table S1. Down-regulated and up-regulated differentially expressed genes in three cohorts

Genes (58): PRSS8 RGL3 MYO6 VAV3 ETS2 SMIM24 ADGRF5 CIT TMEM50B TMEM178A WFDC1 NOSTRIN PTN SLC20A2 MT1M PLPP1 SPRY2 NPR3 TCIM KIF12 ABHD17C BEX4 SPINT1 MTARC2 ACAA1 ITGB6 BCR NDNF SLC22A6 MST1 ATP1B3 MT1X CRIP2 ST3GAL6 SLC44A2 RAB17 YAP1 DSTN ACAD8 TNC DEPTOR KLF2 SOWAHC SERPINI1 FYB2 CRISPLD2 SLIT2 SLC60A1 MTURN AOPEP PLPPR1 CRYAA GALNT18 FAM241A DDAH1 PAX2 TLE2 TMEM52B
Column: 12957_2022_2836_MOESM1_ESM.xlsx-down-regulated-Unnamed_5
Caption: Additional file 1: Table S1. Down-regulated and up-regulated differentially expressed genes in three cohorts

Genes (316): EMP1 SLC5A3 ATP6V1G3 AZGP1 NEDD4L CDC42EP3 PAH ATP6V1B1 HSD11B2 SUSD2 A2M HSPA2 LIPG SLC12A3 ST6GALNAC3 MFAP4 CLCNKB C7 COBLL1 GGT6 BTNL9 TBX2 TGFBR2 TRIB2 EFEMP1 ANGPT1 CAMK2N1 RASL11B TBC1D4 MUC15 SGIP1 EGF DNASE1L3 ERMP1 NR3C2 NTN4 COL4A3 SPOCK2 AGTR1 EFHD1 HPGD HOXD4 TFAP2B PRKCQ MGP GRAMD1C PDE8B APCDD1 MUC20 CTNNAL1 SYTL4 MME IRX1 ATP6V0A4 TAGLN WLS LCN12 CLDN19 CSRP1 SFRP1 KCNJ10 EMCN FGF1 PCK1 TBC1D9 PIPOX LDB2 MAN1A1 TRIL SLC22A12 LNX1 TGFBR3 CDC50B CRHBP SUCNR1 BCAM RASD1 CDKN1C SH3BP5 RAPGEF3 DYNLT3 CUBN CCN1 SCNN1B ITM2C RNASE1 C11orf96 HAO2 NPY1R PAQR5 IER2 GRHL2 DACH1 CLDN8 GGT5 DPEP1 KCNJ1 TMEM45B CSGALNACT1 ACY1 SNAI2 VTCN1 ALDOB GPC5 IRX2 FABP1 MECOM UGT8 MAL ESAM DNER ST6GAL1 SLC16A5 APOLD1 BEX5 GPM6B MOXD1 S1PR3 ENPP6 FAM107A PTH1R ESRRG MUC1 GATA3 EHF SPINK1 STON1 GP2 GNA14 DMRT2 CLMN PLSCR4 AQP3 ALDH4A1 KIT ITGA8 CYYR1 PRR15 BMP6 WNK4 TIE1 PLA2G4A HOXB6 GALNT3 NDRG2 BHMT NELL1 TRIM2 ALDH6A1 FXYD4 GPC3 IRF6 SERPINA5 ECRG4 GMPR SOST ASAP2 RNF150 KLHL14 LTBP1 MT1F HOXD10 ATP1A1 RAP1GAP SLC14A1 UMOD SCNN1G PLAT HEPACAM2 EPAS1 MEIS2 FGF9 THY1 S1PR1 ENG TMEM213 CDH5 FBLN5 SOCS2 ARHGAP24 PLCL1 ATP6V1C2 SPRY1 ACP3 FRY COL4A4 AQP6 NOX4 COL9A2 RERGL RHOBTB3 PLCG2 TCF7L1 CA12 RAMP3 NCOA7 WDR72 ADH1B MAN1C1 GHR CSRNP1 BSPRY XPNPEP2 NPNT RHCG REN FAM3B SLC26A4 TCF21 TP53INP2 TMEM207 CLDN10 ATP6V1A CGN PTPRO PECAM1 KIF13B PALM3 WT1 HRG SHISA3 FXYD1 HEPH F3 AIF1L FREM1 LRRC2 CCDC3 PODXL PLG GABRA2 DCN CEACAM1 MRPS6 IGFBP2 ITGA2 MEIS1 PLVAP PARM1 SLCO2A1 S100A2 CMTM4 PTGER3 SLC25A33 IGFBP5 FAM43A AK3 HOXD9 TIMP3 PTPRB TFCP2L1 MT1G ASS1 HPD MPPED2 BDKRB2 PLAU RAB25 PDE2A SH3BP4 LIMCH1 FGFR3 FERMT2 CYFIP2 STAP1 ARG2 SLC13A3 TMPRSS2 ECM2 STC1 CLDN16 NPHS2 RCAN1 CLIC5 GCH1 SLC26A7 SMARCA2 KDR CA4 SH3YL1 FOXI1 CCN2 PTGER4 ESRP1 CGNL1 SETBP1 GSTM3 PBLD CADM1 TSPAN7 HTR2B RALYL SLC34A1 DUSP9 OLFM4 CALB1 SCNN1A TSPAN8 TMEM61 KNG1 PDGFRA CAT PLN SEMA3G SPTBN2 AQP2 KLF9 ERP27 EHD3 PDK4 FBXO21 FAM151A CEL ATP6V0D2 PVALB CLEC3B
Column: 12957_2022_2836_MOESM1_ESM.xlsx-down-regulated-Unnamed_6
Caption: Additional file 1: Table S1. Down-regulated and up-regulated differentially expressed genes in three cohorts

Genes (1354): MUC12 RTN4R UHRF1 IKZF3 XCL2 SLC28A3 TRPM2 UGCG ARMC3 RPL36A RPS19 ROMO1 GALNS CLEC4E PERM1 EIF4EBP3 LENG9 BTBD16 PAQR6 NCF2 CCL18 PILRA LAMA3 HMGB3 RNASE6 HRH1 C7orf57 SNX32 FERMT3 FBLN7 ABCA3 CYP4F11 BAMBI LIPC PHKA1 CLDN1 BIVM SEMA6A PKIB OMG NEU1 ELFN2 CD244 NEFM PIGZ HS3ST1 KREMEN2 GTF3A BEST4 CDKN2A BEAN1 IFFO1 SLC25A37 PIK3AP1 POLG2 EMILIN2 CXCL16 SULT1C4 PIK3R5 TNFRSF12A IL2RB CHEK2 TSNAXIP1 PXDN CENPI WDR38 ARHGAP11A RNFT2 SPACDR GRM8 HLA-DQB2 CAMP ADGRE2 E2F8 MROH6 KRT18 POLE2 ITGB8 RGS19 BUB1 KRT80 RPL12 SPSB1 P2RY12 EFCAB12 AIFM3 PDE6B ELAPOR1 PATL2 PPP1R14C LRRK2 SPC25 LRRC46 DNAH2 LPAR5 PRR7 COLGALT1 IQGAP3 SIGLEC10 TESC RUNX3 TEDC2 TBC1D10C MYC HLA-G PLK1 PARP15 GRN RIMS2 ACP5 XCL1 TIPE2 KLK14 SNRPF HOMER3 VWA5B2 CACNB3 SPATS2L BLVRA PLEKHN1 ABCA12 TFPI SPATA12 SAMD14 PARVG CD1D TNNI3 PFN1 CTSW ISG15 ALDH3A1 TCN1 LILRB1 KRT8 SERPINH1 CD8B NCF4 APOBR MCM10 CFAP276 AEN CNTN6 MCUB UCN HLA-DQB1 LILRA4 PAEP LRRC45 NOD2 PCLAF PIF1 ATP2A1 TNFAIP8 PLD4 HCST PYHIN1 CYBC1 SPI1 NPIPB4 TNIP3 CD7 ZMYND15 ARL11 PLPP2 TRADD TMEM156 PLOD2 HLA-DPA1 CCDC136 FPR3 SGO1 ABRACL PILRB CYBB KCNH2 TTC39A ZACN VNN2 ADGRF4 CTSC RUNDC3A PAQR9 C8G TAPBP CENPU OSGIN1 SLA2 TSPAN4 TMPRSS9 GZMM APOBEC3H SLC17A2 RPL37 CXCL6 NKG7 CAMK2N2 FCRL6 CLEC2D PTPN22 GABRD B4GALT5 TMIGD2 OSM FMNL1 ARHGAP45 CD300LF FAM111B KLRB1 CTSZ BEND6 CABYR MS4A4A ALOX15B H2BC13 MCU KLHL31 TLR8 CLGN TIMP1 LILRB2 NICOL1 TMEM121B OAS1 INSL3 KIF18A MASP1 H2BC9 WFDC5 SH2D2A DNAJB13 MESP2 DNA2 PVRIG PGGHG OSCAR YPEL4 CKAP2L MKI67 B3GALT5 CD72 NRTN TSPAN10 KHDC1 SLC15A4 VCAN MARCO IL2RA CFAP96 CARHSP1 SPN TREM1 APOBEC3D RAB32 ENKD1 CCDC78 ANKRD13B TEX11 QRFPR RPL23 RELL2 SNX22 CLEC2B CDK5R2 CARMIL2 LDAF1 LINGO3 TBC1D3L CHRNB2 CLEC5A RHBDF1 SNORC TACC3 HGFAC SAA2-SAA4 TMEM221 CXCR3 CD22 NUF2 EXO1 TMIGD3 TMEM253 ANO9 NALF2 CTXN1 ZNF280B MTCP1 CCDC74B CD300LB LYZ FUT7 FANCA SLAMF6 MAP1LC3C GPR150 GLA ASIC3 KLRD1 HS3ST2 SLITRK5 AKR1C4 TREML1 P3H4 TIGIT PDF ORC6 RIMKLA TMEM54 BCO2 CORO6 CPA4 NDC80 JAK3 GRIN2D ACHE PCDHB2 SYT14 SCG5 IFI27L1 ZBBX MDK TNFRSF9 RPL27 UGT1A6 THOC6 ADCY2 IBSP ENTREP2 CCDC74A NFAM1 FCHO1 SRRM3 RASSF2 RUFY4 IGF2BP3 TNFSF8 CST2 PHYHIPL SRCIN1 CELSR3 HSD3B7 CGREF1 BRSK1 CYTH4 ITGB4 HCLS1 CDCA2 EFNA3 EME2 RASSF6 LRGUK CXCR4 CLU CFB LILRA5 CENPE JSRP1 SOX9 CATIP ROPN1L IFI27L2 SIGLEC9 LGALS3 S100A9 PPP1R35 IRX3 LAG3 HMOX1 SH3BP1 UPK3B ALK CEACAM4 WAS FAM50A HTR7 C19orf33 ONECUT2 CD151 TMEM270 CCL17 CCDC14 DGKA ABHD11 GPR19 SEZ6L SQOR CPLX2 CMTM7 ARRDC2 GPR37 FOXD4 SIGLEC8 SLC6A20 TLR6 CD1A ANXA4 RSPO4 TNFRSF18 HLA-DOB LYG1 KNTC1 GGTLC2 SLC9A9 FBXL8 CD96 CHRNA5 LRRC75B OTOA CD5L PIK3R2 CALB2 SERPINE2 TUSC3 TNFRSF10B GM2A CAPN12 MARCKS ITGA3 MLIP GPC2 HAS3 LIMK1 TROAP COL8A2 ADGRE1 IGLON5 TMSB10 RHBDL2 MGAT4B TRIB3 FUT8 EPOP JAML LGALS12 SERPINA1 DOC2A PIP SYCE3 LAMA1 CDCA3 KCTD13 AMH CCDC154 UNC5A CDCA8 ITPRIPL1 TLR2 MMP14 AANAT NINJ2 METTL27 LGALS9 SOX8 LRRC23 EPHA7 TMEM176A H4C11 MAPK15 HASPIN RAD54L HK3 CDCA5 HILPDA BMAL2 HSPA6 ADAM8 SCGN GRIN3B CSTB HLA-DRA RETN ST8SIA4 ELOB CCER2 TMEM140 PIERCE1 CLMB UBASH3A CDC25C C19orf84 IL18 MLKL TNNI2 TP53INP1 CLEC12A ADAM28 CD84 WNT5A EXOSC5 TENM1 FADS3 PANO1 LRRC20 KIAA0930 RELT DCST2 ANTKMT CD163 THEMIS2 PRAC2 FTL LILRB3 STX4 PPM1N PLTP SPOCD1 MS4A7 CXCL8 XDH UTS2 H2BC12 MMP11 MNX1 NQO1 RARRES1 MSX2 SHISAL2A HLA-A TXN LEMD1 PTCHD4 ERCC6L C5AR1 NPIPB3 KRT20 RAD51 IL4I1 PLXNC1 CD276 NABP1 KIAA0319 LBX2 SLC2A14 SH3BGRL3 TGFBI TRIM38 TUBA1A H2BC26 CARD16 SIRPB2 ZP3 TMC8 GAPT CXCR6 TBX21 FASLG HHIPL2 ELOVL2 LHB CATSPER1 HTR3A EIF5AL1 HOXA1 TRIM9 CXCL1 CTSD MAST1 RPS20 NCAPH H2AC13 CREG2 KNDC1 BIRC5 TRAF2 METRN NKX2-8 OCM WFDC12 HLA-F HSPB2 CARD11 SLC34A2 RPL39 ZG16B BBC3 NPIPB6 SLC12A5 SLAMF7 MET MEAK7 PADI1 KRT81 BIRC3 ODAD4 ZNF683 TICRR CCDC57 HYDIN GSS GZMH OVGP1 SAA2 LRAT CDC45 ANXA13 FRMD5 PRSS36 DOCK11 SAP30 RPL35 DAND5 DDX11 HROB DNAAF3 MS4A4E SCG2 FCGR3A FHL1 STAT4 BCO1 HPX RND3 IFI27 FGD2 ITPKA LGI3 KIF18B TLR7 GPR65 SPON2 AMDHD2 CD14 TCHH MMP9 MAP7D3 NCAPG KIFC1 NEFL ADORA1 GZMK POLR2J HPCA TUBB4A EDA2R SMIM29 SIT1 SLC7A11 NEIL3 ESCO2 FBXL6 CD247 BCL11A RGS17 PCSK4 SRSF12 LIMD2 TBXAS1 NME9 LDLRAD3 ICOS NBL1 PTCRA SP140 HRK ALAS2 CLEC4A CRACR2A MESP1 DHRS9 TM4SF19 KLRK1 SYT16 DDIT3 CARD9 ITGAX CDKN2C MGST1 CYP3A5 TNFAIP2 EMP3 KCNV1 KRT86 LRRC36 AKR1B15 DTX2 MPG ARHGAP30 RPL28 GALNT5 C1RL OIP5 MDM2 DAGLB OXTR ANXA1 TERT FANCI CFD KIF15 NEK2 ABCB6 CRTAM PRSS57 CLEC7A TNNT1 CENPA VAV1 XKR3 CALHM6 AGBL2 SNX20 ARHGEF39 TTLL2 CRIP3 RPS2 CD180 EME1 TMEM86B RAP2B MYO3A VMP1 CD74 P2RX5 RPL36 ASF1B PRAM1 COL27A1 RNF213 S100A11 XKR9 BRCA1 BEST3 CCND2 RAB37 KCNH8 NOPCHAP1 MEIS3 BTK TRIM16 SHC2 NR2C2AP BCHE CA9 CTAGE4 C3AR1 GNLY H2AC8 ALG3 SIGLEC7 METTL26 VENTX GPR45 LILRA1 HAUS7 PLCH1 TPRG1 KRTAP1-1 SHISA9 SAC3D1 S100A1 H2AC11 VSTM2L FBXL16 SAA4 CATSPERG INHBE CST1 IL20RB CD33 PNCK ARPC1B ANXA2R OXCT2 E2F7 PTPRH GSDMB SPATA18 DCBLD2 DUSP23 GAB3 LPXN VSTM2A SKA3 AKR1C2 VSTM1 ORC1 ADAMTSL5 PIK3R6 SKA1 H2AC17 ORAI3 MSH5 ARPC4-TTLL3 HLA-B LNP1 HLA-DQA1 VMO1 GLIS1 HSPB1 SPHK1 RGS20 PRSS53 H2AJ SYCE1L SPMIP1 S100A10 BIN2 TRIM22 CD44 NPTXR PSORS1C2 HLA-DPB1 SLFNL1 AR ASGR1 DDIAS SLC35F6 RNF175 ALDH1A1 MSR1 SIRPA CRYBB1 TRAPPC1 CD6 UNC13D MILR1 NRG3 SLC37A2 BMP1 FFAR4 SCIMP NPAS2 CDKN1A CLCF1 CDH2 CNIH2 HSF4 TLL2 NRXN2 CCDC167 TRPM8 LAIR2 ARRB2 MZT2A WNT10B PGLS IL12RB1 WDR90 FCHSD1 ABR TRPA1 ARRDC5 VCAM1 DEF6 STAG3 PKMYT1 FAAP24 CRYAB CNTNAP1 ADD2 TMEM132A RPS15A CPLX1 H2AC25 VSIG10L PAQR4 PKDCC RAB9B HBQ1 POLQ HCFC1R1 TALDO1 CIROZ MS4A14 MICALL2 NUDT1 TDRD6 ADA RHEBL1 C19orf81 TAF10 CAVIN3 PHLDA3 HLA-DMA IRF5 UBASH3B OSR1 ARID3C F2 NCF1 KCNQ3 PLAAT3 MC1R NIPAL4 SLC27A3 KDELR3 MADCAM1 KCNK7 FBLL1 SELPLG PYGL EN1 ZNF365 FABP5 SIRT7 CD4 CYP21A2 ERFE CCN5 CDK5R1 NDUFAF8 RHEX PMFBP1 MOGAT1 IL4R PJVK ANXA2 RAB26 LRRTM4 NXNL2 DOK2 GPRIN1 PLOD3 E2F1 SOWAHD LAT E2F2 GDA APOL1 CSF3R APOBEC3C FPR1 LRRC25 CD3D ZNF385A CFAP20DC MVP CD274 ALKBH6 PPP1R14B CTLA4 CLSPN RGS14 HOXA3 AFF2 ADAMTS2 DRC7 VSIG1 RPL13 ACRBP GPR84 SH3RF2 JAKMIP1 REEP4 BTBD19 DBNDD1 AXIN1 OLIG3 STX1B CXCL5 PLCD3 STMN3 FAM78A AURKB CCDC88B ZNF385B MAP3K7CL NTN5 H2BC11 GPSM3 ADAMDEC1 LUC7L KLHL6 PKD2L1 CDH6 FJX1 TAGAP MICAL1 PTGFRN NRM P4HB TBX15 HJURP STAC3 ENTPD2 PRELID3A TMEM92 GOLGA7B NT5DC3 PSTPIP1 DLL3 ANO4 C1QTNF6 KCNJ4 TAS2R5 RASAL3 SYT12 ALOX5AP KCTD4 PRSS21 LRRC3 CD63 CLDN3 C1QA SLC17A9 ITGAD TSACC PLEKHA4 ARHGAP22 REP15 SMPDL3B ARHGAP9 DYNLT4 PLCB2 COL23A1 KRT222 ZNF474 ZDHHC11 ARL6IP5 TMEM171 DLX4 IDUA CEBPB LTBR ZMYND10 KMT5C SCN1B EREG HAVCR2 MORN5 TMEM44 LY6H GPNMB SATB2 ZNF692 CASP1 C2 BRIP1 NRBP2 RIBC2 IFNE TRABD2B DLEU7 CENPW ASIP SH2D5 STEAP3 AJM1 IGFLR1 OASL ACSM1 ITGAL TMPRSS6 MUC3A TUBB3 AICDA GAREM2 ETV7 YBX3 CTHRC1 MAP4K1 MYO1A GFI1 CST7 PLA2G2D KIF14 DRD4 CFP BIN1 SRM CHRNA6 PGAP4 PLAUR LGALS3BP ANKLE1 CHTF18 CFAP90 DUSP10 BAX HAVCR1 GPR153 DNAJC5B TRABD2A NME8 PDCD1 C4B AQP9 DOK1 DNAAF1 FNDC4 ULBP2 PIGR HDAC10 TMEM98 GTSE1 ZNF771 DPEP2 TNFRSF10C FCGR2A DNAI1 MND1 BATF TNFRSF14 MCEMP1 CCL3L1 TRIM36 TMEM178B GPR82 SPC24 ACE2 RAB6B LTB4R2 PIMREG RASGRP4 PLAAT4 NPIPA3 SLC45A2 FBXO41 SAPCD1 SLC11A1 INPP5D C19orf38 SCG3 GDF5 KCNN4 LTB4R SLC1A4 GMIP PROCA1 CCL4L2 GOLGA8B ALDOA TFR2 ZMAT3 NFKBIZ RDH5 BIRC7 TMEM74B ANKK1 NKX2-2 CDHR1 EGLN3 GTSF1 FAM234A PHETA1 CORO7 HOXC11 ALDH3B1 GALNT12 CD70 ZBP1 EEF1G GZMA EOMES BLM CTSK AGAP2 AIM2 CSF2RA ARMC12 C1QB SYTL3 PYCR1 ARMH1 SYNGR4 TNFSF14 LIPA RPL38 EXOC3L4 GNRH1 TRIM74 HHLA2 NME2 PSORS1C1 SCX SIRPG GPR15LG CXorf65 VXN APBA2 SPP1 ADAMTS14 LTA MYEOV NUMBL NLRP12 SULT4A1 MPO PAGE2B NPIPA5 H4C9 GJB4 ZAP70 LILRB4 IKBKE SLC9C1 DISP2 TRIM47 ACKR4 BRCA2 CHIT1 SLC15A3 VGF RHOH CDC6 ASPM TWF2 TMEM200A XRCC2 CMTM3 DEPDC1 SPINK13 DTNA RNASE2 HPGDS ARHGAP27 MYO1G FAM177B BCAN TRIM31 GPR141 CCNO CITED4 SLC1A3 SIRPB1 PPP1R3G DNASE2B PCDHB9 AOAH LILRA6 RDM1 SCEL POU5F1 PI3 CPEB1 CFAP119 CCL3 CCKBR MATK RAB7B GJB5 LRRC39 CNNM1 IFITM10 LRRN4 SH2D1A SAA1 GXYLT2 CPNE7 DOK3 TP53I13 LPCAT1 LY9 CSF1R CCNA2 MTFR2 PLEK KRT36 VAT1 NKAIN1 RASGEF1C RNF217 FCGR1A P2RX7 SLA NUTF2 NIT2 CRYGS MYBL2 XKR4 C5orf46 PRR11 JPH2 LGALS1 HES6 DCSTAMP CCNE1 CERS1 THBS2 HAGHL CAPG GNA15 SULF2 RAD9A NCR3 SLC16A6 PSMB3 RPS21 CNPY3 NPIPB5 KIF2C AMACR RASSF4 SIGLEC1 GCKR SQSTM1 PLPPR5 KLRC1 BOLA2B VSIG4 SEM1 CDK5RAP3 HMGA2 MXD3 RRAD CCNE2 C1S UPK3A CKLF RNASEH2A CHI3L2 RIN1 PFKFB4 SH3RF3 SCNN1D SNAI3 CD200 TRAIP RHPN1 TAS2R19 CD300C LILRA2 MSC FGR TFPI2 EBI3 SIGLEC14 ATP8B3 FLNC HOXC13 CARD14 FZD1 RGS12 DNTT APRT SHOX2 TMEM208 CD27 RTP4 TP73 CYBA WDR62 CD3E IL10 FBXL19 RARRES2 SHH CILP2 P2RX4 OCIAD2 NPTX2 GDAP1L1 SLAMF9 CNFN SNAP25 NR1H4 VIM SLC16A3 IGFBP6 CHRNA1 SEL1L3 PRF1 GAPDH STRA8 RIN3
Column: 12957_2022_2836_MOESM1_ESM.xlsx-up-regulated-Table_S1_Down-regulated_and_up-regulated_differentially_expressed_genes_in_three_cohorts
Caption: Additional file 1: Table S1. Down-regulated and up-regulated differentially expressed genes in three cohorts

Genes (6): RMI2 POLR1G GLRB ORC6 TMEM74B RHNO1
Column: 12957_2022_2836_MOESM1_ESM.xlsx-up-regulated-Unnamed_1
Caption: Additional file 1: Table S1. Down-regulated and up-regulated differentially expressed genes in three cohorts

Genes (59): XPOT FKBP10 SNORC NPM3 TOPBP1 SYBU UCK2 SHMT2 LRRC59 STAMBPL1 PLAC8 APOBEC3B SNX8 CXCL9 MAP1B SHTN1 TRAF5 MCM5 PLXDC2 RABGAP1L MICB ABCA1 SLC25A16 NIBAN1 CYBC1 ZNF652 ZNF267 MCUB DDX60L EPDR1 P3H4 INTS2 ZWINT SPNS1 MCM2 TTF2 RACGAP1 SLC16A1 UBD NPM1 MAN2B1 EIF5A CX3CR1 STK39 BAZ1A THEMIS2 ADAMTSL4 CKAP2 MTHFD2 KIF11 SLC38A6 TTLL6 LAMP3 ARSL SLC35G2 FAXC CEP170 TM6SF1 ST3GAL5
Column: 12957_2022_2836_MOESM1_ESM.xlsx-up-regulated-Unnamed_2
Caption: Additional file 1: Table S1. Down-regulated and up-regulated differentially expressed genes in three cohorts

Genes (20): DLGAP5 NRG1 TNFSF9 CHST11 CDT1 CENPM CENPH FOXM1 FIGN SLC41A2 QTGAL CD300A GAL3ST4 TIMD4 LST1 CIMAP1B CENPF SDS CD86 SCD
Column: 12957_2022_2836_MOESM1_ESM.xlsx-up-regulated-Unnamed_3
Caption: Additional file 1: Table S1. Down-regulated and up-regulated differentially expressed genes in three cohorts

Genes (134): CAV2 CXCL13 TNFAIP6 FMNL2 BCL2A1 IFI30 AKR1B10 DNMT3B ARL4C CD48 IGSF6 TYROBP PLA1A G6PD PSMB8 ABCC3 GBP2 ADAP2 MYO1F GAS2L3 FABP6 SPATA20 PLA2G4C NLGN1 CD2 PLK2 IL10RA FCER1G SLFN13 MYBL1 EZH2 CORO1A PTRH2 CDH17 RAC2 APOBEC3G LSP1 SASH3 EVI2B TKT RAB42 CTSS SPSB2 GPX8 IL2RG CCR5 CYP2C9 DONSON SLC12A8 GBP5 AKR1C3 IGFN1 IGDCC4 TXNRD1 SFN P2RY13 ME1 ITGB2 EVI2A TAP1 PSMB10 DNM1 C1orf162 PIR NPC1 LHFPL2 ASNS C1QC SNX10 RCN1 LY96 MS4A6A NNMT NME1 FXYD5 CEP55 IDO1 JAZF1 GPR143 ISG20 RAB38 KIF20A CD68 ANLN TNIK LACTB2 COXFA4L3 DOCK2 SLAMF8 PBK CD52 IL32 HSPB8 FCGR2B LCP2 PLA2G7 PRUNE2 PRC1 CREB5 RHBDF2 HTRA4 NUPR1 CD8A HCK APBB1IP SOD2 CHST13 LCN2 ANKRD29 RFC4 HTATIP2 RNASET2 C3 FKBP11 TMT1B PYCARD SH3PXD2B BTN3A2 GPR183 AKR1C1 DCLK1 NME1-NME2 PSMB9 APOC2 EEF1A2 CCL5 DRAM1 LAPTM5 NCKAP1L CCL4 FAS SACS CD37 CD53
Column: 12957_2022_2836_MOESM1_ESM.xlsx-up-regulated-Unnamed_4
Caption: Additional file 1: Table S1. Down-regulated and up-regulated differentially expressed genes in three cohorts

Genes (8): SCO2 CALHM6 MANEAL BCO1 PCLAF MAD2L1 ADORA3 STIL
Column: 12957_2022_2836_MOESM1_ESM.xlsx-up-regulated-Unnamed_5
Caption: Additional file 1: Table S1. Down-regulated and up-regulated differentially expressed genes in three cohorts

Genes (65): CDCA7 NUSAP1 RAD51AP1 UBE2C KCNS3 LMNB1 TRIP13 TOP2A ENO2 KIF4A DDB2 APOC1 ITGAM GINS2 ADCY7 TK1 CDC20 ASPHD1 TYMP DTL TREM2 CEBPA AURKA F12 BUB1B IKBIP SCARB1 UBE2T LY86 BHLHE41 TYMS LAT2 CCNB1 CSTA CORO1C TPX2 HK2 PGBD5 LAIR1 CDKN3 RGS1 TMEM163 TTK HAMP FDXR RPL22L1 TPK1 CKS2 HMMR NOL3 EIF4EBP1 TNFSF13B ALOX5 RRM2 PNMA2 PTTG1 MELK CCNB2 SEZ6L2 SPAG4 RGS10 PRAME POGLUT2 AHNAK2 CENPK
Column: 12957_2022_2836_MOESM1_ESM.xlsx-up-regulated-Unnamed_6
Caption: Additional file 1: Table S1. Down-regulated and up-regulated differentially expressed genes in three cohorts

Genes (11): KIF5C KIF20A KIF15 KIF2C KIF18B KIF23 KIFC1 KIF18A KIF11 KIF4A KIF14
Column: 12957_2022_Article_2836.nxml--Gene
Caption: 99 downregulated genes and 605 upregulated genes in high risk group were identified (Fig. **4**)  Univariate regression analysis and C-index of kinesin family genes in sPRCC2KIF20AKIF18BKIF4AKIF2CKIF14KIFC1KIF11KIF15KIF18AKIF23KIF5C

Paper: PMC10022194
